Paper: PMC8714722
Source: Rummagene, which extracts columns of genes from supplementary tables. Genes are given as human symbols even where the study used another organism, and not in the table's order.

Column: advancesADV2021005308.nxml--Mutation
Genes (6): ASXL1 EZH2 U2AF1 BCOR NRAS RUNX1
